Paper: PMC12065741
Source: Rummagene, which extracts columns of genes from supplementary tables. Genes are given as human symbols even where the study used another organism, and not in the table's order.

Column: 394_2025_Article_3694.nxml-Table_3-Gene
Genes (10): PPARD GPBAR1 GIPR CYP27A1 SREBF1 TNFSF14 NR1H3 HMGCR ACAT1 TLR4
